Source: Rummagene, which extracts columns of genes from supplementary tables. Genes are given as human symbols even where the study used another organism, and not in the table's order.

Genes (5): GAPDH IL17A PTGS2 IL1B IL6
Column: thc-31-thc236012.nxml--Primer
Caption: according to the kit operation. The primer sequences of RT-PCR are referred to Table **1**  The primer sequences of RT-PCRCOX-1COX-2IL-1βIL-6IL-17TNF-αGAPDH

Paper: PMC10200214
